Gene lists read by software from the paper's tables and supplementary files (Rummagene). Names were converted to human gene symbols, whatever the organism studied; row order is not kept.

Genes (31): ADRA1A, ADRB3, AR, COL18A1, COL1A1, COL3A1, CPE, CYP17A1, CYP19A1, EDN1, ESR1, ESR2, GSTM1, GSTP1, GSTT1, HTR2A, LAMC1, LOXL1, MMP1, MMP10, MMP11, MMP2, MMP3, MMP8, MMP9, PARP1, PGR, PRCP, TIMP1, TIMP3, ZFAT
Column: main.nxml--Official_gene_symbol
Caption: size confers some protection from bias, providing Venice grading BBB, or moderate epidemiological credibility (**Table 2**)  Interim Venice assessments of epidemiological credibility for each metaanalysisADRB3COL1A1POPCOL3A1rs111929073LAMC1rs20563rs20558MMP1SUIMMP3MMP9rs17576

Genes (7): ADRB3, COL1A1, COL3A1, LAMC1, MMP1, MMP3, MMP9
Column: main.nxml--Gene

Paper: PMC4342521
